Source: Rummagene, which extracts columns of genes from supplementary tables. Genes are given as human symbols even where the study used another organism, and not in the table's order.

Genes (11): C2, MT-ATP6, MT-ATP8, MT-CYB, MT-ND1, MT-ND2, MT-ND3, MT-ND4, MT-ND4L, MT-ND5, MT-ND6
Column: mmc1.pdf-0-Gene

Paper: PMC11046301
